Paper: PMC4771639
Source: Rummagene, which extracts columns of genes from supplementary tables. Genes are given as human symbols even where the study used another organism, and not in the table's order.

Column: 12199_2015_498_MOESM1_ESM.docx-0-Gene_Symbol
Caption: Supplementary material 1 (DOCX 28 kb)
Genes (90): TPX2, H2BC9, LRRC17, CCBE1, WDR76, DLK1, ANK3, SRGN, MKI67, PLCXD3, PROM1, EDNRB, PCOLCE, H2AC21, FGL2, APCDD1, TTK, ELOVL2, RRM2, PLK1, ARHGAP11A, ASF1B, GINS2, KIF18A, DTL, COL3A1, SLIT3, MYOCD, KIF15, PDE3A, TICRR, DEPDC1, CEP55, NUF2, GINS1, ESCO2, NUSAP1, GPC3, TMEM71, CLDN11, SERPINF1, DLGAP5, KIF11, CD200, NEIL3, H3C7, SLC13A5, NDST3, IFITM1, LGR5, ANLN, SGO1, MYBL2, CKAP2L, H3C11, TRIL, NPY, FAM111B, RGS2, STMN2, PCDH18, ASPM, COL6A3, PRR11, STXBP5L, H3C12, LGI1, RETREG1, ST6GAL2, EMP2, P2RY14, SLC4A4, SHCBP1, HMMR, ITGA8, TNFRSF9, PARM1, PBK, SHISA3, RGS13, NDC80, SCARA3, ACTG2, KIF23, FRZB, TENM2, KNL1, POU5F1B, CD180, FOXM1

Column: 12199_2015_498_MOESM1_ESM.docx-1-Gene_Symbol
Caption: Supplementary material 1 (DOCX 28 kb)
Genes (32): APLN, MYOZ2, MMP1, ULBP1, CXCL8, NABP1, MAP2, SHISA9, CXCL12, HTN1, PCDHB8, EDN1, MCTP1, COL15A1, AK4, HTN3, CDH10, ATP6V0D2, MAL2, SERPINB2, KITLG, SLC16A9, SCG5, CYFIP2, TM6SF1, GPR87, MMP10, ADGRF5, FBN2, INHBA, MYCT1, COMT
